Gene lists read by software from the paper's tables and supplementary files (Rummagene). Names were converted to human gene symbols, whatever the organism studied; row order is not kept.

Genes (10): ISG15, BCL2, IFIT3, SLC7A6, CCL5, CXCL9, SLC7A1, CXCL8, MMP3, SLC6A14
Column: v1.xml-Table1-Gene

Paper: PMC9357184
